Source: Rummagene, which extracts columns of genes from supplementary tables. Genes are given as human symbols even where the study used another organism, and not in the table's order.

Genes (18): USH2A BBS1 CNGA1 TULP1 RDH12 RHO RPE65 CRX PRPH2 MERTK PRCD SNRNP200 PDE6B ABCA4 PRPF8 PRPF31 PROM1 RPGR
Column: v1.xml-Table_1-Gene

Genes (11): CDHR1 JAG1 BBS5 ADGRV1 USH1C NPHP4 NPHP1 CLN3 CYP4V2 BBS2 RDH5
Column: v1.xml-Table_2-Gene

Paper: PMC3945441
